Paper: PMC11423168
Gene lists read by software from the paper's tables and supplementary files (Rummagene). Names were converted to human gene symbols, whatever the organism studied; row order is not kept.

Column: ADVS-11-2405325-s001.docx-2-Gene_ID
Genes (61): ALDH3B2, PGM2, AKR1A1, BPGM, TPI1, ALDOA, LDHC, PGK2, G6PC3, PDHA2, PGAM4, PKM, ALDH3A1, PGM1, ALDOB, ENO1, LDHAL6A, ADH4, GCK, ALDH3A2, ENO2, PGK1, PDHA1, PGAM2, PFKL, ENO3, ALDH9A1, LDHAL6B, ALDH7A1, G6PC1, ADH6, GPI, SLC2A1, FBP1, DLD, HK1, GALM, PCK2, LDHA, ALDOC, HKDC1, PDHX, FBP2, ACSS2, GAPDH, PCK1, PFKFB1, ALDH2, ALDH1B1, PDHB, PKLR, ADH1A, ADPGK, LDHB, PFKP, ACSS1, HK3, GAPDHS, MINPP1, G6PC2, HK2

Column: ADVS-11-2405325-s001.docx-4-Target
Genes (24): LDHC, ALDOA, ALDOB, PFKP, PFKFB3, ALDOC, HK2, PFKFB4, SLC2A2, LDHA, FN1, ACTA2, PFKFB2, LDHD, HKDC1, FOXK1, PKM, SLC2A1, PFKFB1, SLC2A3, SLC2A4, LDHB, HK3, HK1
